Paper: PMC8011839
Source: Rummagene, which extracts columns of genes from supplementary tables. Genes are given as human symbols even where the study used another organism, and not in the table's order.

Column: NIHMS1659736-supplement-1659736_Supp_Tab1.xlsx-Target_gene_selection-Target_gene_name
Caption: expression and selected 26 genes based on their protein class identity for downstream characterization (**Supplementary Table 1**)
Genes (23): ATF2 BRD4 CAV1 CD86 CMTM6 CUL3 ETV7 IFNGR1 IFNGR2 IRF1 IRF7 JAK2 MYC PDCD1LG2 POU2F2 SMAD4 SPI1 STAT1 STAT2 STAT3 STAT5A TNFRSF14 UBE2L6

Column: NIHMS1659736-supplement-1659736_Supp_Tab1.xlsx-gRNAs_for_ECCITE-seq_screen-Gene; NIHMS1659736-supplement-1659736_Supp_Data1.xlsx-gRNA_for_ECCITE-seq_screen-Gene
Caption: expression and selected 26 genes based on their protein class identity for downstream characterization (**Supplementary Table 1**)
Genes (24): ATF2 BRD4 CAV1 CD86 CMTM6 CUL3 ETV7 IFNGR1 IFNGR2 IRF1 IRF7 JAK2 MYC NFKBIA PDCD1LG2 POU2F2 SMAD4 SPI1 STAT1 STAT2 STAT3 STAT5A TNFRSF14 UBE2L6

Column: NIHMS1659736-supplement-1659736_Supp_Tab1.xlsx-gRNAs_for_validation_screen-Gene; NIHMS1659736-supplement-1659736_Supp_Data1.xlsx-gRNA_for_validation_screen-Gene
Caption: expression and selected 26 genes based on their protein class identity for downstream characterization (**Supplementary Table 1**)
Genes (5): BRD4 CUL3 IFNGR1 KEAP1 SPOP
